Gene lists read by software from the paper's tables and supplementary files (Rummagene). Names were converted to human gene symbols, whatever the organism studied; row order is not kept.

Genes (6): VEGFB NRAS FLT1 RAF1 FLT4 VEGFC
Column: v1.xml-Table_2-Gene

Paper: PMC3466075
